Paper: PMC12801177
Gene lists read by software from the paper's tables and supplementary files (Rummagene). Names were converted to human gene symbols, whatever the organism studied; row order is not kept.

Column: EXD-35-e70206-s001.docx-1-Geneu
Genes (5): GAPDH, TNF, IL6, IKBKB, IL1B
